Source: Rummagene, which extracts columns of genes from supplementary tables. Genes are given as human symbols even where the study used another organism, and not in the table's order.

Genes (9): YWHAH, PTK2B, AKT1, PIK3R1, CHRNB1, BAD, MUSK, PTK2, SRC
Column: 1471-2105-15-62.pdf-7-Gene2

Genes (9): TERT, PTK2B, PIK3CA, CHRNG, PIK3R1, MUSK, FOXO3, PTK2, RAPSN
Column: 1471-2105-15-62.pdf-7-Gene1

Genes (9): SRC, YWHAH, PTK2, TERT, RAPSN, CHRNB1, BAD, PIK3R1, MUSK
Column: 1471-2105-15-62.pdf-7-Gene2_1

Paper: PMC3984751
